Source: Rummagene, which extracts columns of genes from supplementary tables. Genes are given as human symbols even where the study used another organism, and not in the table's order.

Genes (45): APC, ARID1A, ARID1B, ARID5B, ATR, ATRX, AXL, BRAF, CARD11, CDK12, CDKN1B, CEBPA, CHEK1, CREBBP, ERCC4, ERG, FAT1, FGF3, FGFR2, FLT3, GATA2, IDH1, IRS2, KMT2A, KMT2C, KMT2D, MDM4, MEF2B, NCOR1, NOTCH1, NTRK1, PALB2, PGR, PIK3CA, PNRC1, POLE, PTEN, PTPN11, RAB35, RASA1, RPS6KA4, STAG2, TERT, TSC1, TSC2
Column: 44321_2025_339_MOESM2_ESM.xlsx-Table_EV1_TargetedPanelSeq-Unnamed_1

Paper: PMC12808144
